Paper: PMC10843640
Gene lists read by software from the paper's tables and supplementary files (Rummagene). Names were converted to human gene symbols, whatever the organism studied; row order is not kept.

Column: v319.xml-Table_I-Gene
Genes (5): ICAM1, IL6, IRF1, NOS2, STAT1
